Paper: PMC4436215
Source: Rummagene, which extracts columns of genes from supplementary tables. Genes are given as human symbols even where the study used another organism, and not in the table's order.

Column: pone.0127089.s003.xlsx-Sheet1-Gene_ID
Caption: completion of exercise. In all subjects, exercise altered mRNA expression significantly for 215 probes (**S2 Table**)  Probe level analysis of gene expression changes following exercise.Probes shown were significantly altered by exercise at a Bonferroni-corrected P < 0. 00000115; shown are P values that were lower than the Bonferroni threshold. All data are normalized and log2 transformed and are given cumulatively as mean ± STDERR, standard error. Data for each individual also are shown (basal = pre exercise value; 30min = value 30 minutes after completion of exercise).(XLSX)  Click here for additional data file
Genes (115): EGR1 RASSF1 RASD1 CX3CL1 MYLIP IRF2BP2 LRRC32 HES1 GIMAP7 PLK3 TPM4 GPR157 CDR2 GIMAP4 ATF3 BCL6B VEGFA ATP1B3 IER5L FNBP4 ITPRIP CIRBP SMAD7 BCL3 SERPINH1 STK38L LRATD2 CCL2 PPP1R10 FLNB SEMA4C TNFSF10 DLC1 GPR4 GADD45B PIM1 NR4A3 ABRA KLF2 KLF4 DNAJB6 JMJD6 NEDD9 FOSL2 HSPA1L RSRP1 ADRB2 MAFF SLC25A25 BDKRB2 ADAMTS1 ACTG1 RIT1 MSX1 HEYL CCN1 NECTIN1 STARD8 LRRC8A JUNB DLL1 C2CD4B TUBB6 PLEKHO2 SNAI1 NFKBIE HEY1 BTG3 DEPP1 GIMAP6 LDLR ID2 FABP3 CSRNP1 SINHCAF ADAMTS4 GBP1 DUSP1 GJA4 ICAM1 RASIP1 JOSD1 APOLD1 NR4A1 PDGFB ID3 DNAJB1 NR4A2 MYC TCIM SERTAD1 ID1 BHLHE40 GIMAP8 TRIB3 EMP1 PYCR1 MNT PPP1R15A ZC3H12A FUT1 PXDC1 IER2 CCN2 KLF6 ELF4 SOX17 TAMALIN EGR2 EGR3 FAM110D ERF TLNRD1 DUSP5 GIMAP1

Column: pone.0127089.s005.docx-0-Transcription_Factor
Caption: in the promoter regions of exercise-responsive genes included SP1, KLF4, NFKB, RELA, and EGR1 (**S4 Table**)  Enrichment of transcription factor binding sites in 5’ UTRs of genes altered in expression by acute exercise.Bonferroni P values refer to enrichment of transcription factors relative to random selection of 5’ UTRs in genome (PScan). *P < 0.05, correlation between insulin stimulated glucose disposal and exercise-induced change in gene expression.(DOCX)  Click here for additional data file
Genes (5): RELA NFKB1 EGR1 GTF3A SP1
